Gene lists read by software from the paper's tables and supplementary files (Rummagene). Names were converted to human gene symbols, whatever the organism studied; row order is not kept.

Genes (541): ABCC4, ABCE1, ACAT2, ACO1, ACOT7, ACP1, ACSL4, ACTA1, ACTBL2, ACTG1, ACTR1B, ACTR3C, ADK, ADSS2, AGT, AHCY, AHCYL2, AHSG, AK1, AK2, AKR1B1, AKR7L, ALB, ALDH1A1, ALDH1L1, ALDOA, ANO6, ANXA13, ANXA3, ANXA8L1, ANXA9, AP1G1, AP1M2, AP2A1, AP2M1, APEX1, APRT, ARCN1, ARF3, ARF5, ARF6, ARL3, ARL6IP1, ARPC1B, ARPC5, ARPC5L, ASAH1, ASS1, ATP1B3, ATP2B1, ATP2B4, ATP6V1E2, BAIAP2L1, BCAT1, BLVRB, BPNT1, BST1, BTF3, BUB3, BZW1, BZW2, CA2, CAPG, CAPN1, CAPN2, CAPNS1, CAPZA2, CARNMT1, CAV1, CAV2, CAVIN1, CAVIN3, CCT2, CCT3, CCT6B, CCT7, CCT8, CD151, CD44, CD46, CD47, CD63, CD81, CD82, CD9, CDC50A, CDCP1, CDH17, CEACAM1, CEACAM21, CFL1, CFL2, CHMP2A, CIB1, CKB, CLDN4, CLIC1, CMPK1, COL17A1, COPG1, COPS6, CORO1B, CRIP2, CRYAB, CSN1S1, CSRP1, CSTB, CTNNA1, CTPS1, CYRIB, CYSTM1, DAD1, DARS1, DCXR, DDX17, DDX3Y, DDX5, DERA, DHX15, DHX9, DMGDH, DNAJC5, DNASE1, DNASE1L1, DNASE1L2, DNASE1L3, DPYSL2, DPYSL3, DYNLL1, DYNLL2, DYNLT1, EEF1B2, EEF1D, EEF1G, EHD1, EHD2, EIF2S1, EIF2S3, EIF3B, EIF3C, EIF3CL, EIF3E, EIF3L, EIF4A1, EIF4A3, EIF4E, EIF5A, EIF5AL1, ELAVL1, ENO3, ENTPD3, EPHA2, EPRS1, ERAS, ESD, ESYT1, ETF1, EVA1A, EZR, FARSA, FARSB, FDPS, FERMT2, FETUB, FKBP4, FLNA, FLOT2, FLVCR1, FMO2, FOLR2, G6PD, GALK1, GDI1, GFUS, GIPC1, GLIPR2, GLO1, GLRX3, GNA14, GNAI3, GNAS, GNB2, GNG12, GOLGA7, GOLT1B, GPRC5A, GPRC5B, GSTO1, GSTP1, H2AB1, H2AB2, H2AC1, H2AC11, H2AC12, H2AC14, H2AC21, H2AC25, H2AC4, H2AC6, H2AX, H2BC11, H2BC12, H2BC13, H2BC14, H2BC17, H2BC18, H2BC21, H2BC26, H2BC3, H2BC5, H2BC9, H3-3A, H3-5, H4C7, HARS2, HEBP1, HINT1, HLA-A, HLA-B, HLA-C, HLA-DPA1, HLA-DQB1, HLA-DQB2, HLA-DRA, HLA-DRB1, HLA-E, HLA-F, HLA-G, HMGB1, HNRNPA1, HNRNPA1L2, HNRNPA2B1, HNRNPC, HNRNPCL1, HNRNPD, HNRNPDL, HNRNPH1, HNRNPK, HNRNPL, HNRNPU, HRAS, HSP90AB1, HSPA1A, HSPA4, HSPA5, HSPB1, IARS1, ICAM1, IFI44L, IKBKG, IMPA1, IMPDH2, IPO5, ISG15, ISOC1, IST1, ITGA2, ITGA3, ITGA6, ITGAV, ITGB1, ITGB3, ITGB4, ITIH4, KARS1, KPNA1, KPNA2, KPNA6, KRAS, LAP3, LARS1, LDHAL6A, LDHAL6B, LDHC, LGALS1, LGALS9, LGALS9B, LGALS9C, LLGL2, LMNA, LMNB1, LSR, LY6E, MACC1, MAGOH, MAP2K1, MARCKSL1, MAT2A, MCM2, MCM3, MCM4, MCM5, MCM7, MDH2, ME1, MOB1B, MTHFD1, MUC1, MX1, MYADM, MYADML2, MYL12B, MYO1B, MYO1D, MYO6, MYOF, NACA, NACA2, NAPA, NCKAP1, NHERF1, NIBAN1, NME1, NME1-NME2, NPTN, NQO1, NRAS, NT5E, NUCLEOLIN, NUDT5, OSTF1, PABPC4, PAFAH1B3, PAICS, PCBP1, PCNA, PCNT, PEBP1, PFKP, PFN1, PFN2, PGAM4, PGK1, PGLS, PHGDH, PLA2G4E, PLA2G7, PLCD1, PLEC, PLG, PLP2, PLSCR2, PLSCR4, PLSCR5, PNP, PODXL, POTEE, POTEF, POTEI, POTEJ, PPA1, PPP1CA, PPP1CC, PPP1R7, PPP2R1A, PPP2R2A, PRDX2, PRDX5, PRDX6, PREP, PRMT1, PRPF19, PRPS1, PSAT1, PSMA1, PSMA2, PSMA3, PSMA5, PSMA7, PSMA8, PSMB3, PSMB4, PSMB5, PSMB6, PSMC1, PSMC3, PSMC4, PSMD3, PSMD5, PSMD6, PSME1, PSME2, PSME3, PTGES3, PTGFRN, PTGR1, PVR, PYCR3, RAB13, RAB18, RAB1B, RAB21, RAB25, RAB2B, RAB31, RAB3D, RAB5A, RAB6C, RAB8A, RALB, RAP1A, RAP2B, RAP2C, RDX, RHEB, RHOA, RHOG, RIDA, RPL10A, RPL12, RPL13A, RPL17, RPL18, RPL19, RPL22, RPL23, RPL23A, RPL27, RPL28, RPL31, RPL32, RPL35, RPL35A, RPL38, RPL8, RPS12, RPS13, RPS14, RPS15, RPS17, RPS18, RPS19, RPS20, RPS24, RPS25, RPS27, RPS27A, RPS4Y1, RPS4Y2, RPS5, RPS7, RPS9, RPSA2, RRAS, RRM1, RRM2, RTCB, RTN4, RUVBL1, RUVBL2, S100A4, S100A7, S100A7A, SAR1A, SBDS, SDCBP2, SEC14L2, SEPTIN9, SERINC5, SERPINA1, SERPINB1, SERPINB6, SERPINB8, SERPINF1, SERPINH1, SFN, SFPQ, SH3BGRL3, SHMT1, SLC16A1, SLC16A3, SLC1A1, SLC1A5, SLC29A1, SLC2A1, SLC3A2, SLC44A1, SLC4A7, SLC5A6, SLC7A11, SLK, SMIM1, SNAP23, SND1, SNRPA, SNRPD3, SNRPE, SRM, ST13, STRAP, STXBP2, STXBP3, SULT1A1, SUMO2, SUMO4, SYNCRIP, SYPL1, TES, TKT, TM4SF1, TMED10, TMED9, TMEM33, TMOD3, TPM4, TPT1, TRPV4, TSPAN9, TTLL12, TUBA1C, TUBA4A, TUBB, TUBB2A, TUBB3, TUBB8, TWF1, TWF2, TXN, TXNDC2, TXNDC8, UBA1, UBE2N, UBE2NL, UCHL3, UGDH, UGP2, UPP1, USP14, VAMP5, VAMP8, VARS1, VASP, VAT1, VCL, VIM, VPS26A, VPS29, WDR1, YKT6, YWHAH, ZNF304
Column: NIHMS59800-supplement-Supplementary_Data_4.xlsx-Table_S4-Unnamed_2
Caption: these categories, suggesting that the same functional niches in the virion are being filled (**Supplementary Data 4**)

Genes (1030): A2M, ABCC4, ABCE1, ABHD14B, ABI1, ACAT2, ACE, ACLY, ACO1, ACOT7, ACP1, ACSBG1, ACSL4, ACTA1, ACTB, ACTBL2, ACTC1, ACTG1, ACTN1, ACTN4, ACTR1A, ACTR1B, ACTR2, ACTR3, ACTR3C, ADK, ADSL, ADSS2, AGR2, AGT, AHCY, AHCYL2, AHNAK, AHNAK2, AHSG, AIMP2, AK1, AK2, AKR1A1, AKR1B1, AKR7L, ALB, ALCAM, ALDH1A1, ALDH1L1, ALDH9A1, ALDOA, ALDOB, ALDOC, ANKFY1, ANO6, ANPEP, ANXA1, ANXA11, ANXA13, ANXA2, ANXA3, ANXA5, ANXA6, ANXA7, ANXA8, ANXA8L1, ANXA9, AP1G1, AP1M2, AP2A1, AP2B1, AP2M1, APEX1, APOA1, APOB, APRT, ARCN1, ARF1, ARF3, ARF4, ARF5, ARF6, ARHGDIA, ARHGDIB, ARHGDIG, ARHGEF6, ARID1A, ARL1, ARL15, ARL3, ARL6IP1, ARPC1B, ARPC2, ARPC3, ARPC4, ARPC5, ARPC5L, ARRDC1, ASAH1, ASNS, ASS1, ASTN2, ATIC, ATP1A1, ATP1A4, ATP1B1, ATP1B3, ATP2B1, ATP2B4, ATP5F1A, ATP5F1B, ATP6V0D2, ATP6V1A, ATP6V1B2, ATP6V1C2, ATP6V1E1, ATP6V1E2, ATP6V1H, B4GALNT3, BAAT, BAIAP2L1, BASP1, BCAT1, BLVRB, BPIFA2, BPNT1, BROX, BSG, BST1, BTF3, BUB3, BZW1, BZW2, C3, CA2, CAB39, CAD, CALB1, CALR, CAMK2D, CAND1, CANX, CAP1, CAPG, CAPN1, CAPN2, CAPN5, CAPNS1, CAPZA1, CAPZA2, CAPZB, CARNMT1, CAV1, CAV2, CAVIN1, CAVIN3, CBR1, CCDC82, CCT2, CCT3, CCT4, CCT5, CCT6A, CCT6B, CCT7, CCT8, CD14, CD151, CD44, CD46, CD47, CD63, CD81, CD82, CD9, CD99, CDC42, CDC50A, CDCP1, CDH17, CDK1, CEACAM1, CEACAM21, CES3, CFL1, CFL2, CHMP1A, CHMP2A, CHMP4B, CIB1, CKB, CLDN1, CLDN3, CLDN4, CLIC1, CLIC4, CLTC, CMPK1, CNDP2, CNN3, CNP, COL17A1, COL18A1, COPA, COPB2, COPG1, COPG2, COPS6, CORO1B, CORO1C, COTL1, CPD, CPM, CPNE1, CPNE3, CRIP2, CRYAB, CSE1L, CSN1S1, CSNK2A1, CSRP1, CSTB, CTH, CTNNA1, CTNNB1, CTNND1, CTPS1, CTSD, CYB5R3, CYCS, CYFIP1, CYRIB, CYSTM1, DAAM1, DAD1, DARS1, DCXR, DDOST, DDX17, DDX39B, DDX3X, DDX3Y, DDX5, DEFB1, DEFB103A, DERA, DHRS7, DHRS7C, DHX15, DHX9, DIAPH2, DMGDH, DNAJA2, DNAJC5, DNASE1, DNASE1L1, DNASE1L2, DNASE1L3, DOP1B, DPP4, DPYSL2, DPYSL3, DSC2, DSTN, DYNC1H1, DYNLL1, DYNLL2, DYNLT1, EEF1A1, EEF1B2, EEF1D, EEF1G, EEF2, EFR3A, EHD1, EHD2, EHD3, EHD4, EIF2S1, EIF2S3, EIF3A, EIF3B, EIF3C, EIF3CL, EIF3E, EIF3F, EIF3I, EIF3L, EIF3M, EIF4A1, EIF4A2, EIF4A3, EIF4E, EIF5A, EIF5AL1, ELAVL1, ENO1, ENO3, ENPP2, ENPP6, ENTPD3, EPCAM, EPHA2, EPHX3, EPHX4, EPRS1, EPS8, EPS8L2, ERAS, ERMN, ESD, ESYT1, ESYT2, ETF1, EVA1A, EYA4, EZR, F3, FABP3, FAH, FARSA, FARSB, FASN, FDPS, FERMT2, FETUB, FGA, FGB, FGG, FKBP4, FLII, FLNA, FLNB, FLOT2, FLVCR1, FMO2, FMO3, FN1, FOLR2, G6PD, GALK1, GAPDH, GAPDHS, GDI1, GDI2, GFPT2, GFUS, GIPC1, GLG1, GLIPR2, GLO1, GLRX3, GNA11, GNA13, GNA14, GNAI2, GNAI3, GNAQ, GNAS, GNB1, GNB2, GNB4, GNG12, GNG2, GNG5, GNG7, GOLGA7, GOLT1B, GPI, GPRC5A, GPRC5B, GPRC5C, GPX1, GPX3, GSN, GSTA1, GSTM4, GSTO1, GSTP1, H2AB1, H2AB2, H2AC1, H2AC11, H2AC12, H2AC14, H2AC21, H2AC25, H2AC4, H2AC6, H2AC7, H2AJ, H2AX, H2AZ2, H2BC11, H2BC12, H2BC13, H2BC14, H2BC15, H2BC17, H2BC18, H2BC21, H2BC26, H2BC3, H2BC5, H2BC9, H3-3A, H3-5, H4C1, H4C7, HARS1, HARS2, HBA1, HBB, HBD, HBE1, HBG2, HBM, HBQ1, HBZ, HEBP1, HINT1, HLA-A, HLA-B, HLA-C, HLA-DPA1, HLA-DQB1, HLA-DQB2, HLA-DRA, HLA-DRB1, HLA-E, HLA-F, HLA-G, HMGB1, HNRNPA1, HNRNPA1L2, HNRNPA2B1, HNRNPC, HNRNPCL1, HNRNPD, HNRNPDL, HNRNPH1, HNRNPK, HNRNPL, HNRNPU, HPGDS, HRAS, HSD11B1, HSP90AA1, HSP90AB1, HSP90B1, HSPA1A, HSPA4, HSPA5, HSPA8, HSPB1, IARS1, ICAM1, IDH1, IFI35, IFI44L, IFIH1, IFIT5, IFITM3, IFITM5, IGLL5, IKBKG, ILF2, IMPA1, IMPDH2, IPO5, IQGAP1, IQGAP2, ISG15, ISOC1, IST1, ITGA2, ITGA3, ITGA6, ITGAV, ITGB1, ITGB3, ITGB4, ITIH4, JUP, KARS1, KIF23, KIF3A, KIF3B, KPNA1, KPNA2, KPNA4, KPNA6, KPNB1, KRAS, LAMP1, LAP3, LARS1, LCP1, LDHA, LDHAL6A, LDHAL6B, LDHB, LDHC, LECT2, LGALS1, LGALS3, LGALS3BP, LGALS9, LGALS9B, LGALS9C, LIMA1, LLGL2, LMNA, LMNB1, LRP1, LRP2, LSR, LTA4H, LTF, LUM, LY6E, LYN, LYZ, MACC1, MAGOH, MAL, MAMDC4, MAP2K1, MAP4, MARCKS, MARCKSL1, MAT2A, MATR3, MCM2, MCM3, MCM4, MCM5, MCM7, MDH1, MDH2, ME1, MELTF, MEST, MFGE8, MGLL, MIF, MME, MOB1B, MSN, MTHFD1, MTOR, MUC1, MUC13, MUC16, MUC5AC, MVB12B, MVP, MX1, MYADM, MYADML2, MYH10, MYH14, MYH9, MYL12A, MYL12B, MYL6, MYO18A, MYO1B, MYO1C, MYO1D, MYO1E, MYO1F, MYO1G, MYO6, MYOF, NAA15, NACA, NACA2, NANS, NAP1L1, NAP1L4, NAPA, NARS1, NCAPD2, NCKAP1, NDRG1, NF2, NHERF1, NIBAN1, NIBAN2, NME1, NME1-NME2, NME2, NONO, NPM1, NPTN, NQO1, NRAS, NSF, NT5E, NUCLEOLIN, NUDT16L1, NUDT5, OAS1, OGN, OLA1, OSTF1, OTUB1, P4HB, PABPC4, PAFAH1B1, PAFAH1B2, PAFAH1B3, PAICS, PBRM1, PCBP1, PCBP2, PCBP3, PCNA, PCNT, PDCD6, PDCD6IP, PDIA3, PDIA6, PDXK, PEBP1, PEF1, PFKL, PFKP, PFN1, PFN2, PGAM1, PGAM4, PGD, PGK1, PGK2, PGLS, PGM1, PHGDH, PKM, PLA2G4E, PLA2G7, PLCD1, PLEC, PLET1, PLG, PLP2, PLS3, PLSCR1, PLSCR2, PLSCR4, PLSCR5, PLXNB2, PM20D1, PMM2, PNP, PODXL, PON2, POTEE, POTEF, POTEI, POTEJ, PPA1, PPIA, PPIB, PPL, PPP1CA, PPP1CB, PPP1CC, PPP1R7, PPP2CA, PPP2CB, PPP2R1A, PPP2R2A, PPP2R2D, PPP6R3, PRDX1, PRDX2, PRDX5, PRDX6, PREP, PRG3, PRKACB, PRKAR1A, PRMT1, PRPF19, PRPS1, PRPS2, PSAT1, PSCA, PSEN1, PSMA1, PSMA2, PSMA3, PSMA5, PSMA7, PSMA8, PSMB3, PSMB4, PSMB5, PSMB6, PSMC1, PSMC2, PSMC3, PSMC4, PSMC5, PSMD1, PSMD12, PSMD13, PSMD2, PSMD3, PSMD5, PSMD6, PSMD7, PSME1, PSME2, PSME3, PTBP1, PTGER4, PTGES3, PTGFRN, PTGR1, PTPN11, PTPRC, PTPRJ, PVR, PYCR3, PYGL, PZP, RAB10, RAB11A, RAB11B, RAB13, RAB14, RAB18, RAB1A, RAB1B, RAB21, RAB25, RAB27A, RAB2A, RAB2B, RAB31, RAB32, RAB35, RAB3D, RAB5A, RAB5B, RAB5C, RAB6C, RAB7A, RAB8A, RAB8B, RAC1, RAC2, RACK1, RALA, RALB, RAN, RAP1A, RAP1B, RAP2A, RAP2B, RAP2C, RARS1, RDX, REEP5, RHCG, RHEB, RHOA, RHOC, RHOG, RHOV, RICTOR, RIDA, RNH1, RNPEP, RPL10, RPL10A, RPL11, RPL12, RPL13, RPL13A, RPL14, RPL15, RPL17, RPL18, RPL18A, RPL19, RPL22, RPL23, RPL23A, RPL24, RPL26, RPL27, RPL27A, RPL28, RPL3, RPL30, RPL31, RPL32, RPL35, RPL35A, RPL38, RPL4, RPL5, RPL6, RPL7, RPL7A, RPL8, RPL9, RPLP0, RPN1, RPN2, RPS10, RPS11, RPS12, RPS13, RPS14, RPS15, RPS15A, RPS16, RPS17, RPS18, RPS19, RPS2, RPS20, RPS23, RPS24, RPS25, RPS26, RPS27, RPS27A, RPS3, RPS3A, RPS4X, RPS4Y1, RPS4Y2, RPS5, RPS6, RPS7, RPS8, RPS9, RPSA, RPSA2, RRAGC, RRAS, RRAS2, RRM1, RRM2, RTBDN, RTCB, RTN4, RUVBL1, RUVBL2, S100A10, S100A11, S100A16, S100A4, S100A6, S100A7, S100A7A, S100A9, SAR1A, SBDS, SCAMP3, SCCPDH, SCIN, SDCBP, SDCBP2, SEC14L2, SEC61A1, SEPTIN9, SERINC5, SERPINA1, SERPINB1, SERPINB2, SERPINB4, SERPINB6, SERPINB8, SERPIND1, SERPINF1, SERPINF2, SERPINH1, SF3B1, SFN, SFPQ, SH3BGRL3, SHMT1, SKIC8, SLC12A2, SLC16A1, SLC16A3, SLC1A1, SLC1A5, SLC22A16, SLC25A6, SLC26A4, SLC29A1, SLC2A1, SLC3A2, SLC44A1, SLC44A2, SLC4A7, SLC5A6, SLC7A11, SLC8A1, SLK, SMC6, SMIM1, SMPDL3B, SNAP23, SND1, SNRPA, SNRPD1, SNRPD3, SNRPE, SNX18, SNX9, SOD1, SPTAN1, SPTBN1, SRM, SRPRB, ST13, STK25, STOM, STRAP, STX2, STXBP1, STXBP2, STXBP3, SULT1A1, SULT1A2, SULT1A3, SULT1C3, SUMO1, SUMO2, SUMO4, SYNCRIP, SYPL1, TAGLN2, TALDO1, TCP1, TECTA, TES, TFRC, THAP9, TJP2, TKT, TLN1, TM4SF1, TMED10, TMED9, TMEM33, TMOD3, TNPO1, TNPO2, TPI1, TPM1, TPM2, TPM3, TPM4, TPT1, TRPV4, TSPAN4, TSPAN8, TSPAN9, TTLL12, TTR, TUBA1A, TUBA1B, TUBA1C, TUBA4A, TUBB, TUBB2A, TUBB2B, TUBB3, TUBB4A, TUBB4B, TUBB6, TUBB8, TWF1, TWF2, TXN, TXNDC2, TXNDC8, UBA1, UBB, UBE2L3, UBE2N, UBE2NL, UCHL3, UGDH, UGP2, UPK1B, UPK3A, UPK3B, UPP1, USP14, USP5, USP7, VAMP2, VAMP3, VAMP5, VAMP8, VARS1, VASP, VAT1, VCL, VCP, VDAC2, VIM, VPS26A, VPS29, VPS35, VPS4B, VTA1, VTN, WARS1, WASF2, WDR1, XPNPEP2, XPO1, XPO5, YKT6, YWHAB, YWHAE, YWHAG, YWHAH, YWHAQ, YWHAZ, ZC3HAV1, ZNF304
Column: NIHMS59800-supplement-Supplementary_Data_2.xlsx-Table_S2-Unnamed_2
Caption: present at very low abundance and could not have been consistently incorporated into virions (**Supplementary Data 2**)

Genes (118): ACLY, AGR2, AHNAK2, AIMP2, ALDH9A1, ALDOB, AP2B1, ARL1, ATP6V0D2, ATP6V1C2, ATP6V1H, BPIFA2, CALR, CAMK2D, CD14, CDK1, CHMP1A, CHMP4B, CLDN1, CNN3, COL18A1, CSE1L, CSNK2A1, CTH, DEFB1, DEFB103A, DHRS7, DHRS7C, DNAJA2, DSC2, ENPP6, ERMN, ESYT2, EYA4, FGA, FGB, FGG, FMO3, GNA13, GNB4, GNG7, GPX1, GPX3, GSTA1, GSTM4, H2AJ, HBB, HBM, HBZ, HPGDS, HSD11B1, IFIT5, IFITM3, IFITM5, IGLL5, IST1, LAMP1, LCP1, LECT2, LTF, LYZ, MAL, MAMDC4, MELTF, MFGE8, MUC13, MUC16, MUC5AC, MYH10, MYO1F, NUDT16L1, OAS1, OTUB1, P4HB, PGK2, PGM1, PLET1, PMM2, PPP1CB, PPP2CA, PPP2R2D, PRG3, PSCA, PSMD1, PSMD13, PTPRC, RAB27A, RAB32, REEP5, RHCG, RHOV, RPL26, RPL4, RPN1, RPN2, RTBDN, S100A6, S100A9, SCCPDH, SERPINB2, SERPINB4, SLC22A16, SLC25A6, SLC26A4, SULT1C3, TECTA, THAP9, TPM1, TPM2, TTR, TUBA1A, UBE2L3, UPK1B, UPK3A, UPK3B, VAMP2, VTN, WASF2
Column: NIHMS59800-supplement-Supplementary_Data_5.xlsx-Tabls_S5-Unnamed_2
Caption: Data 2, several hundred proteins were abundant enough to be virion components (Supplementary Data 3–**5**)

Genes (232): A2M, ABI1, ACTB, ACTC1, ACTN1, ACTN4, ACTR1A, ACTR2, ACTR3, AKR1A1, ALDOC, ANXA1, ANXA11, ANXA2, ANXA5, ANXA6, ANXA7, ANXA8, APOA1, APOB, ARF1, ARF4, ARHGDIA, ARHGDIB, ARPC2, ARPC3, ARPC4, ARRDC1, ASNS, ATIC, ATP1A1, ATP1B1, ATP6V1A, ATP6V1B2, ATP6V1E1, BASP1, BROX, BSG, C3, CAND1, CANX, CAP1, CAPN5, CAPZA1, CAPZB, CBR1, CCT4, CCT5, CCT6A, CDC42, CLDN3, CLIC4, CLTC, CNDP2, CNP, COPA, COPB2, CORO1C, COTL1, CPM, CPNE3, CTNNB1, CTNND1, CYFIP1, DDX39B, DDX3X, DPP4, DSTN, DYNC1H1, EEF1A1, EEF2, EHD3, EHD4, EIF3A, EIF3F, EIF3I, EIF4A2, ENO1, EPCAM, EPS8L2, F3, FABP3, FASN, GAPDH, GDI2, GNA11, GNAI2, GNAQ, GNB1, GNG5, GPI, GPRC5C, GSN, H2AC7, H2BC15, H4C1, HARS1, HBA1, HBE1, HSP90AA1, HSP90B1, HSPA8, IDH1, IQGAP1, JUP, KPNA2, KPNB1, LDHA, LDHB, LGALS3, LTA4H, LYN, MDH1, MSN, MVP, MYH9, MYL12A, MYL6, MYO1C, NANS, NARS1, NDRG1, NIBAN2, NME2, NONO, OLA1, PAFAH1B1, PAFAH1B2, PCBP2, PDCD6, PDCD6IP, PDIA3, PDIA6, PEF1, PFKL, PGAM1, PGD, PKM, PLS3, PLSCR1, PPIA, PPIB, PPP2CB, PRDX1, PSMC2, PSMC5, PSMD12, PSMD2, PSMD7, PTBP1, RAB10, RAB11A, RAB11B, RAB14, RAB1A, RAB2A, RAB35, RAB5B, RAB5C, RAB7A, RAB8B, RAC1, RAC2, RACK1, RALA, RAN, RAP1B, RHOC, RNH1, RPL10, RPL11, RPL13, RPL14, RPL15, RPL18A, RPL24, RPL27A, RPL3, RPL30, RPL5, RPL6, RPL7, RPL7A, RPL9, RPLP0, RPS10, RPS11, RPS15A, RPS16, RPS2, RPS23, RPS26, RPS3, RPS3A, RPS4X, RPS6, RPS8, RPSA, RRAS2, S100A10, S100A11, S100A16, SDCBP, SERPIND1, SNRPD1, SOD1, SPTBN1, STOM, TAGLN2, TALDO1, TCP1, TFRC, TLN1, TPI1, TPM3, TSPAN8, TUBB2B, TUBB4B, TUBB6, TXN, UBB, VCP, VDAC2, VPS35, VPS4B, WARS1, XPNPEP2, YWHAB, YWHAE, YWHAG, YWHAQ, YWHAZ
Column: NIHMS59800-supplement-Supplementary_Data_3.xlsx-Table_S3-Unnamed_2
Caption: virions (Supplementary Data 2), several hundred proteins were abundant enough to be virion components (**Supplementary Data 3**)

Genes (647): A2M, A2ML1, ABCC4, ABCE1, ABI1, ACAT2, ACLY, ACO1, ACOT7, ACSL4, ACTB, ACTC1, ACTN1, ACTN4, ACTR1A, ACTR2, ACTR3, ADK, ADSL, ADSS2, AGT, AHCY, AHCYL2, AHNAK, AHSG, AK1, AK2, AKR1A1, AKR1B1, AKR7L, ALB, ALDH1A1, ALDH1L1, ALDH9A1, ALDOA, ALDOC, ANO6, ANPEP, ANXA1, ANXA11, ANXA13, ANXA2, ANXA3, ANXA5, ANXA6, ANXA7, ANXA8, AP1G1, AP1M2, AP2A1, AP2M1, APOA1, APOB, APRT, ARCN1, ARF1, ARF3, ARF4, ARF6, ARHGDIA, ARHGDIB, ARID1A, ARL6IP1, ARPC1B, ARPC2, ARPC3, ARPC4, ARRDC1, ASAH1, ASNS, ASS1, ASTN2, ATIC, ATP1A1, ATP1A4, ATP1B1, ATP1B3, ATP2B1, ATP2B4, ATP5F1A, ATP5F1B, ATP6V1A, ATP6V1B2, ATP6V1C2, ATP6V1E1, BAIAP2L1, BCAT1, BLVRB, BPIFA2, BPNT1, BROX, BSG, BUB3, BZW2, C3, CA2, CAND1, CANX, CAP1, CAPG, CAPN1, CAPN2, CAPN5, CAPNS1, CAPZA1, CAPZA2, CAPZB, CARNMT1, CAV1, CAVIN1, CBR1, CCDC82, CCT2, CCT3, CCT4, CCT5, CCT6A, CCT7, CCT8, CD151, CD44, CD46, CD47, CD81, CD82, CD9, CDC42, CDCP1, CDH17, CEACAM21, CFL1, CFL2, CHMP2A, CIB1, CKB, CLDN1, CLDN4, CLIC1, CLIC4, CLTC, CNDP2, CNP, COL17A1, COPA, COPB2, COPG1, CORO1B, CORO1C, CPM, CPNE1, CPNE3, CRYAB, CSN1S1, CSRP1, CSTB, CTNNA1, CTNNB1, CTNND1, CTPS1, CYFIP1, CYSTM1, DARS1, DCXR, DDX17, DDX39B, DDX3X, DDX5, DERA, DHX15, DHX9, DMGDH, DPP4, DPYSL2, DPYSL3, DSTN, DYNC1H1, DYNLL1, DYNLT1, EEF1A1, EEF1B2, EEF1D, EEF1G, EEF2, EHD1, EHD2, EHD3, EHD4, EIF2S1, EIF3A, EIF3B, EIF3CL, EIF3E, EIF3F, EIF3I, EIF3L, EIF4A1, EIF4A2, EIF4A3, EIF4E, EIF5A, ELAVL1, ENO1, ENPP6, ENTPD3, EPCAM, EPHA2, EPRS1, ERMN, ESYT1, EZR, F3, FABP3, FARSA, FARSB, FASN, FDPS, FERMT2, FETUB, FKBP4, FLG2, FLII, FLNA, FLOT2, FLVCR1, G6PD, GALK1, GAPDH, GAPDHS, GDI1, GDI2, GFUS, GLIPR2, GNA11, GNAI2, GNAI3, GNAQ, GNAS, GNB1, GNB2, GNG12, GNG2, GPI, GPRC5A, GPRC5B, GPRC5C, GSN, GSTO1, GSTP1, H2BC15, H3-3A, H4C1, HARS1, HBA1, HBE1, HBZ, HLA-B, HLA-DQB1, HLA-DRB1, HNRNPA1, HNRNPA2B1, HNRNPDL, HNRNPK, HNRNPL, HNRNPU, HSP90AA1, HSP90AB1, HSP90B1, HSPA1A, HSPA2, HSPA4, HSPA5, HSPA8, HSPB1, IARS1, ICAM1, IDH1, IMPA1, IMPDH2, IPO5, IQGAP1, ISG15, IST1, ITGA2, ITGA3, ITGA6, ITGAV, ITGB1, ITGB3, ITGB4, ITIH4, JUP, KPNA1, KPNA2, KPNA6, KPNB1, KRAS, KRT18, LAP3, LARS1, LDHA, LDHB, LGALS3, LGALS3BP, LGALS9, LIMA1, LLGL2, LMNA, LMNB1, LRP1, LSR, LTA4H, LY6E, LYN, LYZ, MACC1, MAP2K1, MAP4, MARCKSL1, MAT2A, MCM2, MCM3, MCM4, MCM5, MCM7, MDH1, MDH2, ME1, MOB1B, MSN, MTHFD1, MUC1, MUC16, MVP, MX1, MYADM, MYADML2, MYH10, MYH9, MYL12A, MYL6, MYO1B, MYO1C, MYO1D, MYO1E, MYO6, MYOF, NACA, NANS, NAPA, NARS1, NCKAP1, NDRG1, NF2, NHERF1, NIBAN1, NIBAN2, NME1, NME2, NONO, NPTN, NQO1, NRAS, NT5E, NUCLEOLIN, NUDT5, OLA1, P4HB, PAFAH1B1, PAICS, PCBP2, PCNA, PDCD6, PDCD6IP, PDIA3, PDIA6, PEBP1, PFKL, PFKP, PFN1, PGAM1, PGD, PGK1, PGLS, PHGDH, PKM, PLA2G4E, PLCD1, PLEC, PLG, PLP2, PLS3, PLSCR1, PLXNB2, PNP, PODXL, PPA1, PPIA, PPIL3, PPP1CA, PPP1CC, PPP1R7, PPP2CB, PPP2R1A, PPP2R2A, PRDX1, PRDX2, PRDX5, PRDX6, PREP, PRMT1, PRPF19, PRPS1, PSAT1, PSEN1, PSMA1, PSMA2, PSMA3, PSMA5, PSMA7, PSMB3, PSMB5, PSMB6, PSMC1, PSMC2, PSMC3, PSMC4, PSMC5, PSMD12, PSMD2, PSMD3, PSMD5, PSMD6, PSMD7, PSME2, PSME3, PTGES3, PTGFRN, PTGR1, PVR, PYCR3, RAB10, RAB11A, RAB11B, RAB13, RAB14, RAB18, RAB1A, RAB1B, RAB21, RAB2A, RAB2B, RAB5A, RAB5B, RAB5C, RAB6C, RAB7A, RAB8A, RAC1, RAC2, RACK1, RALA, RALB, RAN, RAP1A, RAP1B, RAP2B, RAP2C, RARS1, RDX, RHEB, RHOA, RHOC, RHOG, RNH1, RNPEP, RPL10, RPL10A, RPL11, RPL12, RPL13, RPL13A, RPL14, RPL15, RPL17, RPL18, RPL18A, RPL22, RPL23, RPL24, RPL27A, RPL28, RPL3, RPL30, RPL32, RPL35A, RPL38, RPL4, RPL6, RPL7, RPL8, RPL9, RPLP0, RPS10, RPS11, RPS13, RPS14, RPS15A, RPS16, RPS17, RPS18, RPS19, RPS2, RPS20, RPS23, RPS24, RPS25, RPS26, RPS27, RPS27A, RPS3, RPS3A, RPS5, RPS6, RPS7, RPS8, RPS9, RPSA, RRAS, RRAS2, RRM1, RRM2, RTCB, RTN4, RUVBL1, RUVBL2, S100A10, S100A11, S100A16, S100A4, S100A9, SAR1A, SCAMP3, SCIN, SDCBP, SEC14L2, SEPTIN9, SERPINA1, SERPINB1, SERPINB4, SERPINB6, SERPINB8, SERPIND1, SERPINF1, SERPINF2, SERPINH1, SFPQ, SH3BGRL3, SHMT1, SLC12A2, SLC16A1, SLC16A3, SLC1A5, SLC29A1, SLC2A1, SLC3A2, SLC44A1, SLC44A2, SLC44A4, SLC4A7, SLC5A6, SLC7A11, SLK, SNAP23, SND1, SNRPD1, SNRPD3, SNX18, SPTAN1, SPTBN1, SRM, ST13, STOM, STRAP, STXBP2, STXBP3, SULT1A1, SUMO1, SYNCRIP, TAGLN2, TALDO1, TCP1, TFRC, TKT, TLN1, TM4SF1, TMOD3, TNPO1, TPI1, TPM3, TPM4, TRPV4, TSPAN4, TSPAN8, TTLL12, TUBA1A, TUBA1B, TUBA1C, TUBA4A, TUBB, TUBB2A, TUBB2B, TUBB3, TUBB4A, TUBB4B, TUBB6, TWF1, UBA1, UBB, UBE2N, UGDH, UGP2, UPK1B, UPK3A, UPK3B, USP14, USP5, VAMP8, VARS1, VASP, VAT1, VCL, VCP, VIM, VPS26A, VPS29, VPS35, VPS4B, VTN, WARS1, WDR1, XPNPEP2, YWHAB, YWHAE, YWHAG, YWHAH, YWHAQ, YWHAZ
Column: NIHMS59800-supplement-Supplementary_Data_6.xlsx-Table_S6-Unnamed_3
Caption: order to compare proteins between different hosts we matched them to their human orthologs (**Supplementary Data 6**)

Genes (628): ABCC4, ABHD14B, ABI1, ACAT2, ACOT7, ACP1, ACSL4, ACTA1, ACTB, ACTC1, ACTN1, ACTN4, ACTR1A, ACTR2, ACTR3, ADK, ADSL, ADSS2, AHCYL2, AHNAK, AK1, AK2, AKR1A1, AKR1B1, ALB, ALDH1A1, ALDH1L1, ALDOA, ALDOC, ANO6, ANXA1, ANXA11, ANXA13, ANXA2, ANXA3, ANXA5, ANXA7, ANXA8, AP1G1, AP1M2, AP2A1, AP2M1, APEX1, APRT, ARCN1, ARF3, ARF4, ARF6, ARHGDIA, ARL3, ARL6IP1, ARPC1B, ARPC2, ARPC3, ARPC4, ARPC5, ARPC5L, ARRDC1, ASAH1, ASNS, ATIC, ATP1A1, ATP1A4, ATP1B1, ATP1B3, ATP2B4, ATP6V1A, ATP6V1B2, ATP6V1E1, BAIAP2L1, BASP1, BCAT1, BLVRB, BPNT1, BROX, BSG, BST1, BTF3, BUB3, BZW1, BZW2, CA2, CAND1, CANX, CAP1, CAPG, CAPN1, CAPN2, CAPN5, CAPNS1, CAPZA1, CAPZA2, CAPZB, CAV1, CAV2, CAVIN1, CAVIN3, CBR1, CCDC82, CCT2, CCT3, CCT4, CCT5, CCT6A, CCT7, CCT8, CD151, CD44, CD46, CD47, CD63, CD81, CD82, CD9, CDC42, CDC50A, CDCP1, CEACAM1, CEACAM21, CFL1, CFL2, CHMP2A, CIB1, CKB, CLDN3, CLDN4, CLIC1, CLIC4, CLTC, CMPK1, CNDP2, CNP, COL17A1, COPA, COPG1, COPS6, CORO1B, CORO1C, COTL1, CPM, CPNE3, CRIP2, CSTB, CTNNA1, CTNNB1, CTNND1, CYB5R3, CYCS, CYFIP1, CYRIB, CYSTM1, DAD1, DARS1, DCXR, DDX39B, DDX3X, DNAJC5, DNASE1L1, DPP4, DPYSL2, DPYSL3, DSTN, DYNC1H1, DYNLL2, EEF1A1, EEF1A2, EEF1B2, EEF1D, EEF1G, EEF2, EHD1, EHD4, EIF2S1, EIF2S3, EIF3A, EIF3B, EIF3CL, EIF3E, EIF3I, EIF3L, EIF3M, EIF4A1, EIF4A2, EIF4E, EIF5A, ELAVL1, ENO1, ENO3, ENTPD3, EPCAM, EPHA2, EPS8L2, ESD, ESYT1, ETF1, EVA1A, EZR, F3, FABP3, FASN, FDPS, FERMT2, FKBP4, FLII, FLNA, FLOT2, FLVCR1, FMO2, FOLR2, G6PD, GAPDH, GDI1, GDI2, GFUS, GIPC1, GLIPR2, GLO1, GLRX3, GNA11, GNA14, GNAI2, GNAI3, GNAQ, GNAS, GNB1, GNB2, GNG12, GNG5, GOLGA7, GOLT1B, GPI, GPRC5A, GPRC5B, GPRC5C, GSN, GSTO1, GSTP1, H2AC7, H2BC15, H3-3A, H4C1, HARS1, HEBP1, HINT1, HLA-B, HLA-DQB1, HLA-DRA, HLA-DRB1, HMGB1, HNRNPA1, HNRNPA2B1, HNRNPC, HNRNPDL, HNRNPH1, HNRNPK, HNRNPU, HRAS, HSP90AA1, HSP90AB1, HSP90B1, HSPA1A, HSPA4, HSPA5, HSPA8, ICAM1, IDH1, IFI44L, IKBKG, ILF2, IMPA1, IMPDH2, IPO5, IQGAP1, ISG15, ISOC1, IST1, ITGA2, ITGA3, ITGA6, ITGAV, ITGB1, ITGB3, ITGB4, KARS1, KPNA1, KPNA2, KPNA6, KPNB1, KRAS, KRT18, KRT8, LAP3, LDHA, LDHB, LDHC, LGALS1, LGALS3, LGALS3BP, LGALS9, LIMA1, LLGL2, LMNA, LMNB1, LSR, LTA4H, LYN, MACC1, MAGOH, MAP4, MARCKSL1, MAT2A, MDH1, ME1, MOB1B, MSN, MTHFD1, MUC1, MVP, MX1, MYADML2, MYH14, MYH9, MYL12A, MYO1B, MYO1C, MYO1D, MYO1E, MYOF, NACA, NANS, NAP1L1, NAPA, NCKAP1, NDRG1, NF2, NHERF1, NIBAN2, NME1, NME2, NONO, NPTN, NQO1, NRAS, NUCLEOLIN, NUDT5, OLA1, OSTF1, PABPC4, PAFAH1B1, PAFAH1B2, PAFAH1B3, PAICS, PCBP2, PCBP3, PCNA, PCNT, PDCD6, PDCD6IP, PDIA3, PDIA6, PEBP1, PEF1, PFKL, PFN1, PFN2, PGAM1, PGD, PGK1, PGLS, PHGDH, PKM, PLA2G4E, PLA2G7, PLCD1, PLEC, PLP2, PLS3, PLSCR1, PNP, PODXL, PPIA, PPIB, PPP1CC, PPP1R7, PPP2CB, PPP2R1A, PPP2R2A, PRDX1, PRDX2, PRDX6, PREP, PRMT1, PRPF19, PRPS2, PSAT1, PSEN1, PSMA1, PSMA2, PSMA3, PSMA5, PSMA7, PSMA8, PSMB3, PSMB4, PSMB5, PSMB6, PSMC1, PSMC2, PSMD2, PSMD3, PSMD5, PSMD7, PSME1, PSME2, PSME3, PTBP1, PTGES3, PTGFRN, PTGR1, PVR, RAB10, RAB11A, RAB11B, RAB13, RAB14, RAB18, RAB1A, RAB1B, RAB21, RAB25, RAB2A, RAB31, RAB35, RAB3D, RAB5A, RAB5B, RAB5C, RAB6C, RAB7A, RAB8A, RAB8B, RAC2, RACK1, RALA, RALB, RAN, RAP1A, RAP1B, RAP2B, RAP2C, RARS1, RDX, RHEB, RHOA, RHOC, RHOG, RIDA, RNH1, RNPEP, RPL10A, RPL11, RPL12, RPL13, RPL13A, RPL14, RPL15, RPL18, RPL18A, RPL19, RPL22, RPL23, RPL23A, RPL24, RPL27, RPL27A, RPL28, RPL3, RPL30, RPL31, RPL35, RPL5, RPL6, RPL7, RPL7A, RPL8, RPL9, RPLP0, RPS10, RPS11, RPS12, RPS14, RPS15, RPS16, RPS17, RPS18, RPS19, RPS2, RPS20, RPS23, RPS25, RPS26, RPS27, RPS27A, RPS3, RPS3A, RPS4X, RPS5, RPS6, RPS7, RPS8, RPS9, RPSA, RRAS, RRAS2, RRM2, RTN4, RUVBL1, S100A10, S100A11, S100A16, SAR1A, SBDS, SDCBP, SEC14L2, SERINC5, SERPINB1, SERPINB6, SERPINB8, SERPINH1, SFPQ, SH3BGRL3, SHMT1, SLC16A1, SLC16A3, SLC1A1, SLC1A5, SLC29A1, SLC2A1, SLC3A2, SLC44A1, SLC4A7, SLC5A6, SLC7A11, SLK, SMIM1, SNAP23, SND1, SNRPA, SNRPD1, SNRPD3, SNRPE, SNX9, SOD1, SPTAN1, SPTBN1, ST13, STOM, STRAP, STXBP2, STXBP3, SUMO2, SYNCRIP, SYPL1, TAGLN2, TALDO1, TCF25, TCP1, TES, TFRC, TKT, TLN1, TMED10, TMED9, TMEM33, TMOD3, TNPO1, TNPO2, TPI1, TPM4, TPT1, TRPV4, TSPAN4, TSPAN8, TSPAN9, TTLL12, TUBA1A, TUBA1C, TUBA4A, TUBB, TUBB2A, TUBB2B, TUBB4A, TUBB4B, TUBB6, TWF1, TWF2, TXN, UBA1, UBB, UBE2N, UCHL3, UGDH, UGP2, UPP1, USP14, USP5, VAMP3, VAMP5, VAMP8, VASP, VAT1, VCL, VCP, VDAC2, VIM, VPS26A, VPS35, VPS4B, WARS1, WDR1, YKT6, YWHAB, YWHAE, YWHAG, YWHAH, YWHAQ, YWHAZ, ZNF304
Column: NIHMS59800-supplement-Supplementary_Data_6.xlsx-Table_S6-Unnamed_7
Caption: order to compare proteins between different hosts we matched them to their human orthologs (**Supplementary Data 6**)

Genes (449): A2M, A2ML1, ABI1, ACE, ACLY, ACSBG1, ACTB, ACTC1, ACTN1, ACTN4, ACTR1A, ACTR2, ACTR3, AGR2, AHNAK2, AIMP2, AKR1A1, ALB, ALCAM, ALDH9A1, ALDOB, ALDOC, ANKFY1, ANPEP, ANXA1, ANXA11, ANXA2, ANXA4, ANXA5, ANXA6, ANXA7, ANXA8, AP2B1, APOA1, APOB, ARF1, ARF4, ARHGDIA, ARHGDIB, ARHGEF6, ARL1, ARL15, ARPC2, ARPC3, ARPC4, ARRDC1, ASNS, ATIC, ATP1A1, ATP1B1, ATP6V0D2, ATP6V1A, ATP6V1B2, ATP6V1C2, ATP6V1E1, ATP6V1H, B4GALNT3, BAAT, BASP1, BPIFA2, BROX, BSG, C3, CAB39, CAD, CALB1, CALR, CAMK2D, CAND1, CANX, CAP1, CAPN5, CAPZA1, CAPZB, CBR1, CCT4, CCT5, CCT6A, CD14, CD99, CDC42, CDK1, CES3, CHMP1A, CHMP4B, CLDN1, CLDN3, CLDN4, CLIC4, CLTC, CNDP2, CNN3, CNP, COL18A1, COPA, COPB2, COPG2, CORO1C, COTL1, CPD, CPM, CPNE3, CSE1L, CSNK2A1, CTH, CTNNB1, CTNND1, CTSD, CYFIP1, DAAM1, DDOST, DDX39B, DDX3X, DEFB1, DEFB103A, DHRS7, DHRS7C, DIAPH2, DNAJA2, DOP1B, DPP4, DSC2, DSTN, DYNC1H1, EEF1A1, EEF2, EFR3A, EHD3, EHD4, EIF3A, EIF3F, EIF3I, EIF4A2, ENO1, ENPP2, ENPP6, EPCAM, EPS8, EPS8L2, ERMN, ESYT2, EYA4, F3, FABP3, FAH, FASN, FGA, FGB, FGG, FLNB, FMO3, FN1, GAPDH, GCLC, GDI2, GFPT2, GLG1, GNA11, GNA13, GNAI1, GNAI2, GNAQ, GNB1, GNB4, GNG5, GNG7, GPI, GPRC5C, GPX1, GPX3, GSN, GSTA1, GSTM4, H2AC7, H2AJ, H2AZ2, H2BC15, H4C1, HARS1, HBA1, HBB, HBE1, HBM, HBZ, HPGDS, HRNR, HSD11B1, HSP90AA1, HSP90B1, HSPA2, HSPA8, IDH1, IFI35, IFIH1, IFIT5, IFITM3, IFITM5, IGLL5, IQGAP1, IQGAP2, IST1, JUP, KIF23, KIF3A, KIF3B, KPNA2, KPNA4, KPNB1, KRT18, LAMP1, LCP1, LDHA, LDHB, LECT2, LGALS3, LRP1, LRP2, LTA4H, LTF, LUM, LYN, LYZ, MAL, MAMDC4, MARCKS, MATR3, MDH1, MELTF, MFGE8, MGLL, MIF, MME, MSN, MTOR, MUC13, MUC16, MUC5AC, MVB12B, MVP, MYH10, MYH9, MYL12A, MYL6, MYO18A, MYO1C, MYO1F, MYO1G, NAA15, NANS, NAP1L4, NARS1, NCAPD2, NDRG1, NIBAN2, NME2, NONO, NPM1, NRAS, NSF, NUDT16L1, OAS1, OASL, OGN, OLA1, OTUB1, P4HB, PAFAH1B1, PAFAH1B2, PCBP2, PDCD6, PDCD6IP, PDIA3, PDIA6, PDXK, PEF1, PFKL, PGAM1, PGD, PGK2, PGM1, PKM, PLET1, PLS3, PLSCR1, PM20D1, PMM2, PON2, PPIB, PPIL3, PPL, PPP1CB, PPP2CA, PPP2CB, PPP2R2D, PPP6R3, PRDX1, PRG3, PRKACB, PRKAR1A, PSCA, PSEN1, PSMC2, PSMC5, PSMD1, PSMD12, PSMD13, PSMD2, PSMD7, PTBP1, PTGER4, PTPRC, PTPRJ, PYGL, RAB10, RAB11A, RAB11B, RAB14, RAB1A, RAB27A, RAB2A, RAB32, RAB35, RAB5B, RAB5C, RAB7A, RAB8B, RAC1, RAC2, RACK1, RALA, RAN, RAP1B, RAP2A, RARS1, REEP5, RHCG, RHOC, RHOV, RICTOR, RNH1, RPL10, RPL11, RPL13, RPL14, RPL15, RPL18A, RPL24, RPL26, RPL27A, RPL3, RPL30, RPL4, RPL5, RPL6, RPL7, RPL7A, RPL9, RPLP0, RPN1, RPN2, RPS10, RPS11, RPS15A, RPS16, RPS2, RPS23, RPS26, RPS3, RPS3A, RPS4X, RPS6, RPS8, RPSA, RRAGC, RRAS2, RTBDN, S100A10, S100A11, S100A16, S100A6, S100A9, SAAL1, SCCPDH, SDCBP, SEC61A1, SERPINB2, SERPINB4, SERPIND1, SF3B1, SKIC8, SLC22A16, SLC25A6, SLC26A4, SLC4A1, SLC8A1, SMC6, SMPDL3B, SNRPD1, SOD1, SPTBN1, SRPRB, STK25, STOM, STX2, STXBP1, SULT1C3, TAGLN2, TALDO1, TCP1, TECTA, TFRC, THAP9, TJP2, TLN1, TPI1, TPM1, TPM2, TPM3, TSPAN8, TTR, TUBA1A, TUBB2B, TUBB4B, TUBB6, TXN, UBB, UBE2L3, UPK1B, UPK3A, UPK3B, USP7, VAMP2, VCP, VDAC2, VPS35, VPS4B, VTA1, VTN, WARS1, WASF2, XPNPEP2, XPO1, XPO5, YWHAB, YWHAE, YWHAG, YWHAQ, YWHAZ, ZC3HAV1
Column: NIHMS59800-supplement-Supplementary_Data_6.xlsx-Table_S6-Unnamed_11
Caption: order to compare proteins between different hosts we matched them to their human orthologs (**Supplementary Data 6**)

Paper: PMC4167602
